Paper: PMC2991775
Gene lists read by software from the paper's tables and supplementary files (Rummagene). Names were converted to human gene symbols, whatever the organism studied; row order is not kept.

Column: ar2883.nxml--Gene
Caption: more complete list of associated genes involved in interferon-related pathways is presented in Table **1**  Genetic associations involving molecules of the type I interferon pathwayFCGR2AIFIH1 (MDA-5)IRF5STAT4TYK2BLKBANK1FCGR3BSPP1TNIP1DNASEITREX1 (DNASEIII)RELCBLBFCGR3AFCGR2BLYNIRF1IRS1IRF8STAT1TIRAPATG5IRAK1TLR4IFNA gene clusterIFNAR clusterNFKB1TLR9STAT3IRF3
Genes (26): IRF8 FCGR3B BANK1 IRF5 IRF3 CBLB STAT3 TYK2 REL NFKB1 IRF1 TLR4 LYN TLR9 STAT4 TIRAP FCGR3A BLK IRAK1 IRS1 FCGR2B TNIP1 STAT1 SPP1 ATG5 FCGR2A
